Gene lists read by software from the paper's tables and supplementary files (Rummagene). Names were converted to human gene symbols, whatever the organism studied; row order is not kept.

Genes (17): DNASE2 PRKCD TREX1 TNFSF13B C4A OTUD1 DNASE1L3 ADAR STING1 SAMHD1 IFIH1 C2 ACP5 RNASEH2A RNASEH2B RNASEH2C DNASE1
Column: 393_2022_Article_1214.nxml--Gen

Paper: PMC10847069
